Source: Rummagene, which extracts columns of genes from supplementary tables. Genes are given as human symbols even where the study used another organism, and not in the table's order.

Genes (6): EWSR1, FANCI, RASSF1, SMARCA5, TCF21, VIM
Column: 12943_2024_Article_2148.nxml-Table_1-R-loops_related_genes_RNAs_and_proteins

Paper: PMC11487993
